Paper: PMC11039950
Gene lists read by software from the paper's tables and supplementary files (Rummagene). Names were converted to human gene symbols, whatever the organism studied; row order is not kept.

Column: Table_2.xlsx-Table_S3-Table_S2_Results_of_mapped_genes
Genes (166): FAM81B, KCNT2, GRIN2A, NOX4, AUTS2, DBH, GALNT17, NDUFA8, WDR26, CBLN4, NAPA, ZNF823, ASB7, TUB, DCAKD, TTLL7, FREM3, ZMYM2, ZHX2, TPST2, TBX3, NOS2, CLYBL, EPCIP, CNTNAP2, COL27A1, ZNF12, GOLM1, DAD1, PSMD7, AMBP, ASB13, PRDM16, UBE2W, FAM163B, DNAH9, SFRP1, ABLIM2, XRN1, KCNIP1, PTN, POSTN, SLC37A1, FAR2, SEMA4D, DUSP10, C6orf118, NEMP1, ALK, EDN3, LMX1B, VAV2, ADAMTS17, SPATA18, MINDY3, PLCXD2, ARMC8, CENPN, PTER, CETN3, USP6NL, KLF4, ADGRL2, PPARG, PAPPA2, ST8SIA2, CYP46A1, GOLGA7, PTPRD, SNX19, CALML3, BMS1, BCL2L14, RBMX, LIMA1, SPATS1, DKK3, TPP2, ZIC5, TOR2A, PHACTR1, DCLRE1A, PCSK1, NCOA7, MROH9, PCSK5, AKR1C2, RGMB, TRIB2, PRKD1, ATOH1, MKLN1, SNRPN, TTLL5, SH2D3C, HACE1, CHRM3, CAST, DPF3, ZNF423, AKR1C3, HECW1, NEDD1, FSTL5, RIMBP2, SLCO3A1, HHAT, C2CD4B, POR, AGBL1, ERBB4, KCNV2, ZNF441, MED12L, RAPGEF2, SESN1, CNST, IL1RAP, CSNK1A1L, GJA3, SLC6A6, FBN3, TNP1, MEGF10, DST, IRF2BPL, OTOL1, PGM2, ZNF99, ABHD4, CAB39, RIC3, SLC25A52, SLC44A3, GYPE, MCTP1, HDAC9, MN1, STX2, ASB3, LSM3, TAFA5, TAGAP, FMN1, TARBP1, TYR, TRAPPC11, PUM3, BPIFB1, KIF12, PRDM14, CTNNA2, PRKG1, CIPC, TOM1L1, CNTNAP5, CNTN5, CERS4, PIP4K2A, ADCYAP1, SH3D19, OLIG2, SORCS1, ABAT, WNT4, ANKS4B

Column: Table_2.xlsx-Table_S3-Unnamed_1
Genes (170): LRIG1, MYEOV, TDRD5, PUS7, P3H2, FMOD, CAB39, KIF12, NAV2, CYP2C8, SLC25A52, RASL11B, PTPRG, NEDD1, NEIL2, CADM1, TAAR6, CETN3, WDR45B, ASTN2, AUTS2, ZNF99, MOBP, AURKB, ACTR6, CHST4, SLITRK6, PHACTR1, CDIN1, IRAG1, GADL1, FHIT, SLC35C1, APP, SYK, NSUN3, PRDM16, BCHE, CTLA4, FGD4, TGM3, CENPE, FBXO15, PTPRU, TMEM270, LSM3, RAB32, ZNF528, GPR12, VPS13C, RBFOX1, RBM38, ANKFN1, FAM110A, VAX2, BTG2, QTRT2, PROSER2, CEP112, TANC2, CBLN4, PUM3, CACNA2D3, SLC44A3, MINDY3, CYP7A1, AKR1E2, PTHLH, ADCYAP1R1, SCN9A, KLHL2, FKBP15, MSRA, ELN, GRM1, DAB1, PRB4, NETO1, MYBPC1, STAC2, KCNH5, TBCE, IGF1R, GCSAML, FSTL5, KCNMB2, PRB1, TPCN2, DKK3, TPP2, DBH, KLF3, ZNF19, KBTBD8, VGLL4, OLFM1, LCP2, CBLN2, UBE2E2, REV3L, SAMD5, CYP2C9, CAMK1D, CAST, SH3D19, GHRHR, PGBD5, LIMA1, KDM8, AMBP, PCTP, CTIF, PNN, KCTD15, ADCYAP1, PTER, KCNT2, CTNNA2, OR2C3, RSRC1, MAP3K7, BPNT2, MLIP, RAPGEF2, PDE4D, SCN7A, RAP1GAP2, ADGRV1, DNAH9, TUSC1, KCNH2, COL13A1, SLC24A3, KCNV2, NRG3, TMEM192, HACL1, SASH1, CAAP1, PAPPA2, ASB13, HSF2BP, SPATS1, RGMB, TRMT1L, AGBL1, ECHDC3, VNN1, TPRA1, GFM1, SLC6A6, TRPC4AP, SLC67A1, SLC52A3, EDEM2, NPY, ACP3, MATN1, SMOC2, SRPK2, RBMS3, SGCZ, ADAMTS19, KMT5C, SUSD2, CALML3, PASK, RCOR3, GGT5, SMARCA2

Column: Table_2.xlsx-Table_S3-Unnamed_2
Genes (108): MAP1B, CHST4, UBE2E1, RAPGEF2, ZNF19, L3MBTL4, MGAT5, TUB, RGMB, CALML3, FAM81B, KCNV2, CTNNA2, BTG2, HSF2BP, YTHDC2, AKR1C3, SLC26A11, SLC25A52, USP6NL, IRAG1, LPP, MUC12, EPCIP, LCOR, ADAMTS9, FSTL5, CNTNAP2, CAB39, KIF12, INPP5D, SFRP1, PROSER2, MED16, ECHDC3, CBLN4, MROH9, ZNF398, ASB13, MCTP1, CENPN, SSX2IP, ASB7, SEMA4D, MICALL2, DAP, IPO8, ANKS4B, UBE2E2, RYR2, TMTC1, EDEM2, CNTNAP5, PDXK, SLC1A3, NEDD1, PCSK1, ME2, MRO, ZMYM2, RERE, EN1, CSMD1, OR10W1, SMG7, SPATS1, RAP1GAP2, GOLGA7, SNRPN, UNCX, TRPC4AP, GJA3, LPAR3, NFIB, FMOD, RIC3, XRN1, CSMD2, CARTPT, ATRN, ZBTB11, POR, TARBP1, SEMA5A, LMX1B, RPUSD4, AMBP, BPIFB1, CNTN5, ST8SIA2, CBLN2, BPNT2, KLHL1, ATOH1, RANBP3L, SH3D19, DST, DNAH9, AKR1C2, PRKG1, DCLRE1A, KCNN2, ZPLD1, ZNF99, MYO6, PUM3, NDUFA8, OLIG2

Column: Table_2.xlsx-Table_S3-Unnamed_3
Genes (114): SPATS1, CHRDL2, SEMA4D, PROSER2, FMOD, ASB13, AKR1C3, SLC1A3, XRN1, LPP, TMEM132D, KCNV2, RGMB, INPP5D, MAP1B, CHST4, KIF12, BTG2, OR2J2, DAP, SLC6A11, TARBP1, EPCIP, RANBP3L, SLC26A11, LCOR, MED16, POLD3, NDUFA8, ZFP64, PDXK, PEX14, PUM3, ZNF254, RAPGEF2, BARHL2, ZDHHC7, AMBP, GOLGA7, PTPRG, OR10G3, CAND2, COL4A3, L3MBTL4, RIC3, PCSK1, NFIB, NEDD1, COL11A1, LMX1B, MYO6, RAP1GAP2, CSMD1, ANO2, FSTL5, KLHL1, SEMA5A, BPIFB1, SORCS2, CNTNAP5, ANKS4B, SLC25A52, DNAH9, BPNT2, CALML3, CARTPT, LPAR3, CNTN5, SFRP1, CBLN4, ZBTB11, RYR2, RERE, EDEM2, B3GALT1, MGAT5, ATRN, PPARGC1B, FOXP4, CTNNA2, CBLN2, PALM2AKAP2, ZNF19, USP6NL, POR, YTHDC2, DCLRE1A, IRAG1, DST, MICALL2, SH3D19, ATOH1, ZNF99, ECHDC3, KCNN2, SSX2IP, OLIG2, IPO8, HSF2BP, AKR1C2, RPUSD4, ABI3BP, SMG7, TUB, ZNF326, CAB39, ST8SIA2, MROH9, TMTC1, CENPN, ZPLD1, EN1, UNCX, TRPC4AP
